Paper: PMC11785755
Source: Rummagene, which extracts columns of genes from supplementary tables. Genes are given as human symbols even where the study used another organism, and not in the table's order.

Column: 41420_2025_Article_2316.nxml-Table_1-Mechanistic_Basis
Genes (11): YTHDF2, MSI2, RBM38, IGF2BP1, FUS, MEX3A, RBFOX2, SRSF6, ALKBH5, LIN28A, METTL3
